Paper: PMC5715142 (part 1 of 3)
Source: Rummagene, which extracts columns of genes from supplementary tables. Genes are given as human symbols even where the study used another organism, and not in the table's order.

Column: 41598_2017_17139_MOESM2_ESM.xlsx-Sheet1-Unnamed_1
Caption: 3. The details of the relationship between compounds and targets are described in Table **S2**  Table S2
Genes (429): MMP8, LGALS2, CCNA2, PITPNA, RAB11A, ALB, CYP2C8, PLAU, PAK5, DCK, MMP16, FDPS, FECH, TRAPPC3, F2, CCNT1, AGXT, ARF4, CLPP, HSD11B1, CSNK2A1, KMT5A, SULT2A1, CLIC1, SRM, SETD7, NR3C1, PDHB, NCS1, AMY1B, FGF1, DOT1L, PIM1, BCL2L1, FNTA, CA12, CD209, STAT1, AHCY, DPEP1, PPP1CC, AZGP1, ADAM17, FABP4, IMPA1, DTYMK, RNASE3, AURKA, GC, BCAT2, MMP12, THRA, CTSB, SRC, GBA1, GSTM2, IGF1R, PDPK1, CDC42, C1S, INSR, SIRT5, CTSS, TNK2, OTC, AMD1, C8G, GART, PPCDC, GSTM1, NR1I3, KIF11, LYZ, SULT2B1, GCDH, PLA2G2A, RAB5A, IMPDH2, EGFR, TGM3, ADAMTS4, AKT2, LTF, PDE4B, NPR3, ABL1, GSTO1, TPSB2, HSPA8, HPRT1, PFKFB1, CSNK1G2, RAN, GLRX, NQO2, SDS, CDK7, MMP3, METAP2, MAOB, MIF, SPARC, TAP1, ADH1B, NT5M, TPI1, F11, PDE4D, PNMT, APOA2, PCTP, ITPKA, ATOX1, MMP13, NR1H3, APAF1, CASP3, MAP2K1, FCAR, RAC1, PAPSS1, TEK, CA1, APRT, FKBP1A, EPHX2, MME, CFD, SELP, FABP6, MAPKAPK2, ABO, CALM3, LDHB, SELE, ARHGAP1, BHMT, ANG, CBS, PGR, FGFR1, CHEK1, GSTZ1, RNASEL, EEA1, PROCR, NDST1, NMNAT1, THRB, LCN2, SERPINA1, GRB2, C1R, RARA, IL2, ITK, CAT, QPCT, CRYZ, CRAT, ME2, BCHE, AK1, ISG20, WARS1, RFK, PNP, ELANE, HCK, HADH, PPARD, PSAP, RARB, JAK3, HK1, UCK2, HSD17B11, ALAD, PRDX5, NOS3, ARG1, SULT1A1, RAC2, CPB1, HSP90AA1, REN, MDM2, RBP4, GNPDA1, MMP7, BACE1, CTSL, ALDOA, HPGDS, SNRPA, TREM1, HINT1, PAK6, APCS, BMP7, PRKACA, MET, AKR1C3, NQO1, RAB9B, ACE, TYMP, AKR1B1, RAF1, BMP2, PNPO, CYP19A1, MTAP, CTNNA1, ESR1, ALDH2, CTSF, CYP2C9, FKBP3, AMY1C, TYMS, CTSG, FOLH1, CTSK, DHODH, ACAT1, PRKCQ, DDX6, ERBB4, HSP90AB1, CSK, F7, MAPK12, ARSA, DDX39B, MAPK8, LGALS3, PIK3R1, PPARG, PPIA, SORD, HPN, CALM2, CDK6, GP1BA, GLTP, CDK5R1, PLK1, CLK1, BRAF, TGFB2, CES1, ACP3, PARP1, CA2, ANXA5, CTSV, HRAS, DAPK1, BAG1, KDR, CASP1, GSTA3, ATIC, TGM2, DPP4, FABP7, PTK2, RHOA, AMY2A, ADK, GATM, GSTA1, METAP1, MAPK14, IVD, PPP5C, CCL5, MAPK10, CHIT1, SULT1E1, GALK1, ARL5A, TPH1, ESRRG, G6PD, DCPS, PLEKHA4, CDA, PCK1, KIT, ADAM33, TGFBR2, IMPDH1, CALM1, ADH1C, GMPR, AKR1C1, AKT1, CRABP2, DUT, EIF4E, AKR1C2, SHBG, LTA4H, FAP, DHFR, AR, CASP7, ACADM, REG1A, RXRB, HMGCR, CMA1, HSPA1A, KAT2B, ARL5B, TTR, RXRA, AMY1A, MAOA, JAK2, HMOX1, KYAT1, MAN1B1, CLEC4M, AVP, UAP1, UMPS, GALE, HNMT, RARG, CD1A, FABP3, TK1, BTK, TNNC1, SPR, PDE3B, PTPN11, BLVRB, NNT, PLA2G10, GCK, ICAM2, PCMT1, CTSD, PLG, F10, PPARA, GMPR2, STS, PTPN1, RAP2A, NR1H2, TTPA, PIK3CG, DCXR, ZAP70, ST14, ARG2, NR3C2, PLAT, MAPK1, CFB, HAGH, SYK, HNF4G, GSTP1, FGG, GSK3B, EPHB4, GSR, ITGAL, PAH, SHMT1, RNASE2, RHEB, NME2, RORA, FABP5, PYGL, MMP9, RND3, LCK, PADI4, OAT, NR1I2, RTN4R, S100A9, PKLR, GM2A, VDR, FGFR2, NOS2, HEXB, EPHA2, SEC14L2, DUSP6, HSD17B1, XIAP, LGALS7, ESR2, GPI, CBR1, CANT1, WAS, ARF1, MMP2, B3GAT1, LSS, RAB9A, GSTT2, GNPDA2, HDAC8, MTHFD1, FKBP1B, NR1H4, PSPH, MMP1, TGFBR1, PDE5A, CDK2, SOD2, BIRC7, PGF, GSS, GLO1, BST1

Column: 41598_2017_17139_MOESM2_ESM.xlsx-Sheet2-CA2
Caption: 3. The details of the relationship between compounds and targets are described in Table **S2**  Table S2
Genes (428): MMP12, ARF4, GCK, ARSA, MAP2K1, PTPN1, BCHE, PDE3B, HSD17B1, DOT1L, GSTT2, ADAMTS4, RAB9B, IL2, CCL5, CDA, PAK5, MMP7, GRB2, STS, ITGAL, B3GAT1, PLEKHA4, NDST1, ADAM17, PNMT, CTSS, CRAT, WAS, NME2, XIAP, IMPDH1, PLA2G2A, TPSB2, AKR1C3, METAP1, PLA2G10, GSTM2, GPI, BCL2L1, MAPKAPK2, NR1I2, DPP4, EIF4E, CFD, RNASEL, BHMT, CDK6, EPHX2, RARA, LYZ, HSP90AA1, HRAS, MMP8, AZGP1, GSTO1, ADH1C, IMPA1, MME, CBR1, PPP1CC, PGR, C1R, ZAP70, IVD, RAC2, PIK3R1, OAT, GART, MAPK1, DHFR, THRB, MTHFD1, KYAT1, KIT, LGALS3, PTPN11, TPH1, HSD11B1, REG1A, LCK, MAN1B1, LTA4H, RARG, GLTP, MET, G6PD, DCK, ACP3, TAP1, RBP4, CES1, ADAM33, NR1H2, RXRB, CASP3, RAC1, AVP, C8G, PITPNA, HMOX1, ATIC, MMP13, PLG, MAOB, QPCT, EEA1, ISG20, AKR1C2, SULT1A1, KAT2B, HDAC8, TREM1, PAPSS1, PDPK1, BMP7, BST1, CALM3, DCPS, AGXT, CDC42, ACADM, RNASE2, NOS3, CRYZ, ALB, BLVRB, CTSD, CTSG, MMP2, MTAP, MIF, ESR1, HPN, RNASE3, AKR1C1, GSTZ1, FABP4, ANXA5, MAPK14, MAPK10, AKR1B1, CSNK1G2, ARHGAP1, ATOX1, MMP16, BMP2, SRC, SULT2A1, AMY1C, CDK7, RXRA, GP1BA, JAK3, DPEP1, TTR, GLO1, RHOA, LTF, MAPK12, SPARC, GALK1, BTK, JAK2, CASP1, CALM1, CTNNA1, ME2, PTK2, KIF11, CLIC1, FGFR1, PNPO, MMP1, HEXB, PAH, LSS, AURKA, NOS2, SETD7, CSNK2A1, PPARD, ITK, NR1H4, CPB1, METAP2, SULT2B1, ALAD, CHEK1, PLAT, CLK1, CA1, ELANE, CA12, PSAP, THRA, NR3C2, CALM2, MDM2, NR1H3, PNP, RAB11A, ANG, BRAF, PPARG, ALDOA, AKT2, SYK, SHBG, DHODH, RAP2A, TGFBR1, C1S, EPHA2, TYMP, CDK5R1, ACAT1, CYP2C8, SHMT1, HCK, RFK, CTSB, STAT1, FOLH1, HAGH, CDK2, ARL5A, INSR, BIRC7, RAB9A, UCK2, CFB, ARG2, HADH, TGFBR2, APRT, CRABP2, BAG1, HPGDS, RAN, FGG, PADI4, SDS, CSK, KMT5A, SORD, CTSL, EPHB4, PRKACA, CYP2C9, CYP19A1, GBA1, PROCR, PLAU, IGF1R, ARF1, RAB5A, PDE4D, SULT1E1, FECH, SELE, SNRPA, GSS, IMPDH2, ALDH2, RTN4R, APCS, NQO2, FCAR, PDE5A, GNPDA2, ITPKA, TGM2, FGF1, WARS1, MMP3, DDX6, FKBP1A, CD209, TYMS, PPARA, BCAT2, ARL5B, VDR, CAT, TPI1, RAF1, AHCY, CTSF, ESR2, SOD2, REN, HINT1, PIK3CG, HNF4G, CD1A, PCK1, LGALS2, OTC, GLRX, GSK3B, PPCDC, HSPA8, SEC14L2, ACE, ERBB4, DUT, FABP7, CLEC4M, CTSV, AKT1, F11, AMY1A, ABL1, FABP5, F2, MAOA, HK1, PIM1, LGALS7, MMP9, HSP90AB1, SIRT5, EGFR, LDHB, TGM3, PAK6, LCN2, TNK2, TEK, NQO1, PDE4B, CCNA2, GSTM1, CBS, GSTA3, F7, APAF1, GSTP1, KDR, PARP1, FABP3, SRM, PLK1, CHIT1, NNT, ESRRG, HSPA1A, TK1, RARB, DTYMK, UMPS, FGFR2, CMA1, NR3C1, NR1I3, AMY2A, APOA2, DUSP6, ADK, ARG1, GM2A, TGFB2, CASP7, F10, SPR, GALE, GSR, PYGL, CTSK, RND3, PRDX5, PDHB, PKLR, DAPK1, PPP5C, SERPINA1, NPR3, PSPH, PRKCQ, FAP, PCTP, GC, DDX39B, PFKFB1, CCNT1, TTPA, PGF, SELP, GMPR, ST14, AMY1B, FDPS, GATM, HMGCR, TNNC1, FNTA, ADH1B, CLPP, HNMT, FKBP3, HSD17B11, MAPK8, S100A9, GMPR2, NMNAT1, PPIA, HPRT1, UAP1, NT5M, AR, ICAM2, FABP6, GCDH, ABO, AK1, BACE1, NCS1, PCMT1, RORA, FKBP1B, RHEB, CANT1, TRAPPC3, GSTA1, AMD1, GNPDA1, DCXR

Column: 41598_2017_17139_MOESM2_ESM.xlsx-Sheet3-删
Caption: 3. The details of the relationship between compounds and targets are described in Table **S2**  Table S2
Genes (5): TP53, SRR, NMNAT3, ADH5, PMS2

Column: 41598_2017_17139_MOESM2_ESM.xlsx-Sheet3-加
Caption: 3. The details of the relationship between compounds and targets are described in Table **S2**  Table S2
Genes (94): MMP16, CLPP, PLAT, ADH1B, GM2A, CSK, TK1, C8G, C1S, PLA2G10, UMPS, PAK6, CD1A, ALDH2, RTN4R, FABP5, ARSA, PLG, CDK5R1, HSD17B11, METAP1, ISG20, SELP, NNT, LGALS7, PDE3B, FGF1, BAG1, DUSP6, KMT5A, CAT, MMP7, PLK1, NOS3, HMOX1, CCNT1, AZGP1, CLIC1, WARS1, NPR3, GLTP, FOLH1, CYP19A1, RHOA, REG1A, CTSV, BMP7, TGFBR2, C1R, PPCDC, ARF1, TYMP, PITPNA, FAP, GLRX, SNRPA, ALDOA, CA1, CTSD, PAK5, NCS1, DDX6, FCAR, CTSL, CA12, CSNK1G2, CASP7, PADI4, PNPO, TREM1, ALAD, PDE5A, PCMT1, CFD, GSS, CRAT, PRDX5, PSPH, ARG1, ST14, SPARC, TGM2, CTSG, LTF, CSNK2A1, FGFR2, PPIA, LDHB, TNNC1, ICAM2, QPCT, GNPDA1, ADAMTS4, APRT

Column: 41598_2017_17139_MOESM3_ESM.xlsx-Sheet1-Table_S3_The_Relationship_Between_Targets_PIH_targets_and_Compound-PIH_Targets
Caption: of the relationship between targets, PIH targets and compound-PIH targets are described in Table **S3**  Table S3
Genes (479): GALE, PADI4, ZAP70, ADA, GLRX, AKR1C3, SELP, AMY1B, CTSL, AMY1A, MAN1B1, TGFB2, NR3C2, CLEC4M, ALB, PLK1, NME2, KAT2B, OXT, RARG, CGB7, MAPK10, GCDH, ARG2, HCK, INS, IGF1R, CTSB, ELANE, EDN1, JAK2, RAP2A, ALAD, CBR1, CRYZ, CANT1, PTGS2, SRM, CYP2C8, KLK1, CDK7, CGA, GMPR, RHOA, BCAT2, ANXA5, NT5M, PSPH, GSTP1, GSTO1, DDX39B, MMP2, FKBP1B, GSS, TBXAS1, MAPK1, FKBP1A, DUSP6, TNK2, GNPDA2, SOD1, FABP6, NR1H2, FGG, ARHGAP1, CFD, QPCT, STOX1, NQO1, RAN, VEGFA, LTF, CA2, UAP1, DOT1L, TIMP1, ISG20, G6PD, HPN, RAC2, NR1I3, GSR, EIF4E, NPPA, BIRC7, PPP1CC, NNT, BST1, PPARD, BMP2, MMP16, PPIA, IL3, EPHX1, EGFR, MAP2K1, FGFR2, MAOB, CTSD, IGFBP1, ATOX1, HRAS, ANGPT2, CPB1, CLK1, GNE, C1S, ACE, HNF4G, PPARA, CRAT, ERVFRD-1, PTH, LEP, PNP, LIPC, TGFB3, ABL1, ICAM1, AMY1C, S100A9, ALDOA, ERBB4, THRB, ALDH2, PDHB, SHMT1, ACP3, BTK, TTR, KDR, CYP19A1, IMPA1, CHIT1, WARS1, LSS, CHEK1, ADAMTS4, SIRT5, THRA, TYMP, GSK3B, F7, ENPP2, SNRPA, NQO2, HMGCR, WAS, EEA1, ENG, CTSV, CDK2, RND3, F10, CHRNA7, SHBG, PLA2G10, DHFR, TRAPPC3, SRC, FLT1, BCHE, CFB, EPHA2, GRB2, HPGDS, PTGIR, LIPE, PAK5, SOD2, RAB11A, TPH1, ARL5B, DCXR, HMOX1, CDK6, PPARG, AGXT, RNASEL, SERPINA1, IFNG, PIM1, SDS, GBA1, BMP7, CTNNA1, RAF1, SULT1E1, RNASE2, ESR1, STS, PDPK1, CMA1, DUT, ADM, PDE5A, TAP1, NOS3, RAC1, PPCDC, GATM, AURKA, FGF1, CASP7, HADH, ADRB2, XIAP, KIF11, PGR, HIF1A, PRKACA, HPRT1, AK1, HSD11B2, LGALS7, TYMS, CSK, ME2, NR1I2, CLPP, PLAT, GLO1, APAF1, PCK1, TGM2, LPL, TK1, FDPS, FABP3, ECE1, RAB9A, PTPN11, ANG, ACKR5, MMP7, CDC42, NCS1, HMOX2, MTHFD1, PFKFB1, PIK3CG, CALM1, TEK, GSTZ1, GNPDA1, APOC3, PAK6, RAB9B, C4A, SPR, HNMT, HADHA, GMPR2, FABP7, MAPK8, RORA, DAPK1, CRABP2, MMP8, MME, ARG1, AKR1C1, IMPDH2, GNAQ, SEC14L2, APLN, CYP2C9, PRKCQ, PDGFA, PTPN1, NR1H3, MAPKAPK2, NR1H4, TGM3, PLG, ACAT1, AMY2A, APOH, GRK2, RFK, HK1, SULT1A1, TNF, VWF, MMP3, IL2, NAMPT, CALM2, PDE4B, APCS, RBP4, LEPR, PKLR, COMT, GP1BA, CSNK2A1, ITK, PAPPA, PIGF, CBS, PLAU, SERPING1, AR, TGFBR2, CYP11B2, STAT1, CLIC1, MAOA, MDM2, SERPINE1, IL6, C1R, SETD7, GC, PARP1, PTK2, AKT1, REN, LGALS3, CTSK, SERPINB2, SORD, THBD, AGT, NR3C1, AVP, MMP1, GSTM2, NPPB, NMNAT1, DBH, KMT5A, ADIPOQ, CCL5, MET, VCAM1, MMP13, PAPSS1, FABP4, IMPDH1, APRT, GART, ARL5A, CDA, MTHFR, FCAR, LCK, LNPEP, UMPS, ITGAM, ESR2, TPI1, DTYMK, ANGPT1, PLAC1, SULT2A1, SELE, RETN, CASP1, GSTA1, TIMP2, PAH, PSAP, RXRB, RARB, AZGP1, PPP1R3A, SYK, HSD17B1, CALCA, NOSTRIN, NPR3, HSPA8, RXRA, PRDX5, BRAF, F2, ADAM17, DPP4, CORIN, RAB5A, INSR, FABP5, KIT, HSD17B11, HLA-G, CA1, CTSS, TNNC1, ESRRG, AGTR1, ADAM33, ARF4, CASP3, MTAP, EPHX2, HAGH, TAC3, GCK, RARA, CCNT1, JAK3, NOS2, KNG1, HGF, APOE, ITGA2, METAP1, FECH, FNTA, ARF1, SPARC, LYZ, ADH1B, HSP90AB1, HSD11B1, UCK2, CAT, DCK, HSPA1A, F11, HINT1, LCN2, ADD1, PDE4D, METAP2, AKR1C2, ATIC, KYAT1, HSP90AA1, GM2A, OAT, TPSAB1, F5, RHEB, AKR1B1, MMP9, ICAM2, HDAC8, PIK3R1, GALK1, TGFBR1, EPHB4, BHMT, AKT2, FN1, CTSF, CCNA2, CALM3, CES1, DDX6, BCL2L1, B3GAT1, MAPK14, FGFR1, CALCRL, PDE3B, CDK5R1, ACADM, BAG1, IVD, VDR, PLA2G2A, PCMT1, GPI, SERPINC1, CD209, ADK, PGF, LDHB, ITGAL, CRH, RNASE3, APOA2, BLVRB, BACE1, GSTM1, CP, HEXB

Column: 41598_2017_17139_MOESM3_ESM.xlsx-Sheet1-Unnamed_1
Caption: of the relationship between targets, PIH targets and compound-PIH targets are described in Table **S3**  Table S3
Genes (476): CA1, DDX39B, DUSP6, AGT, BRAF, HMOX2, AHCY, KYAT1, GM2A, NAMPT, EEA1, ADK, UCK2, CTSK, ACE, METAP1, GRK2, OXT, PLK1, CALM1, ELANE, CDC42, PLAT, DBH, MMP9, RHOA, GCK, UAP1, PARP1, LTF, PDHB, AMD1, GSK3B, AKR1C3, STS, S100A9, CA2, PDE5A, PPARA, PYGL, SERPINC1, SERPINE1, FKBP1B, RARA, C8G, CDK5R1, SYK, PTPN11, GALE, TK1, CTSD, NR1H3, IMPDH2, SELP, ARF4, PAPSS1, MAPK10, SERPING1, ITGAL, ADAM17, MDM2, COMT, NQO2, MAPK1, CASP1, HMGCR, CBR1, GPI, NPPA, TYMP, AMY1B, RARG, LGALS13, MTHFR, HPGDS, SNRPA, ICAM2, SRC, CD209, GP1BA, NNT, PTGS2, FGFR1, CRH, PPP1CC, IGF1R, FAP, OAT, TAC3, PDGFA, GNE, CETP, LGALS2, PPARG, GLO1, GSR, FABP5, JAK3, CDK2, ATIC, IFNG, GRB2, MIF, BMP7, ACADM, CASP7, NOS2, KAT2B, ERBB4, SELE, APLN, SULT2B1, MAP2K1, LSS, APOA2, GSTT2, GC, TEK, SULT2A1, RND3, RBP4, CCNA2, APOC3, PRDX5, KIT, C4A, LTA4H, CORIN, FKBP1A, TIMP2, KNG1, RTN4R, AKT2, PDPK1, GNPDA1, SPARC, CYP11B2, TYMS, IMPDH1, GMPR2, GNPDA2, ANGPT2, SDS, SHMT1, CTSV, PFKFB1, REN, CMA1, HADH, CRAT, HADHA, PDE3B, MAPK8, SOD1, CCNT1, FLT1, HSD17B11, AMY1A, LCN2, APRT, NT5M, CYP2C9, CANT1, DHFR, ITK, TGFB2, CLK1, HSD11B2, PPCDC, RARB, AZGP1, THBD, ADIPOQ, ARHGAP1, XIAP, ADAM33, PCK1, ANG, CSNK2A1, GMPR, PNP, MMP3, PPARD, CDA, SOD2, ANXA5, PIK3CG, CPB2, GART, CASP3, RNASE2, PRKACA, IL3, CBS, PTGIR, RAF1, OTC, PAPPA, SERPINA1, GSTM2, HINT1, PPP5C, ARF1, KDR, RETN, MMP1, CDK7, DAPK1, FGFR2, CALM3, PLAU, AKR1B1, IL2, PRKCQ, EGFR, CTSL, CSK, ESR2, NR3C2, NME2, HPN, RAMP2, DPP4, GALK1, PIGF, NR3C1, C1R, VCAM1, SORD, SERPINB2, CRABP2, ACP3, CHEK1, HIF1A, CFB, GSTM1, THPO, PDE4B, FGF1, RAC2, BCL2L1, TPH1, ITPKA, RFK, TRAPPC3, KIF11, PLA2G2A, GBA1, TTPA, F2, THRA, LIPE, CYP2C8, DUT, VWF, TGFBR2, APOH, PPP1R3A, F5, CSNK1G2, RXRB, MAPK12, MMP7, PAK5, BAG1, ICAM1, BCHE, AGTR1, NCS1, G6PD, HPRT1, PITPNA, NR1I3, THRB, LIPC, ARG2, PTPN1, ALDH2, AKR1C2, TGFB3, SULT1E1, APOE, DHODH, PROCR, ADA, KLK1, HK1, STAT1, C1S, MMP8, IGFBP1, HSPA1A, RAB9B, ARSA, CTSF, AURKA, LDHB, PSPH, FABP4, FDPS, SULT1A1, CLPP, RNASE3, PLAC1, NMNAT1, NDST1, FECH, CAT, AVP, CGA, NR1H2, HSPA8, FOLH1, RAN, PKLR, CES1, AKR1C1, RNASEL, ACAT1, DPEP1, FNTA, EPHA2, LEPR, ADM, METAP2, ALDOA, F10, BCAT2, TIMP1, CTNNA1, PIK3R1, HNMT, REG1A, GLRX, ITGA2, ALB, JAK2, SIRT5, CCL5, CRYZ, LCK, MAOA, NPR3, EPHB4, PTK2, HSD11B1, CDK6, BST1, AK1, CGB5, HGF, LEP, MME, CLIC1, FGG, INSR, BTK, RORA, ST14, KMT5A, ACKR5, APCS, DTYMK, RAB5A, ARG1, RHEB, PLG, PTH, QPCT, ARL5A, CALM2, ABL1, CTSG, PNMT, PTGIS, CTSB, TNF, PCMT1, FABP6, GCDH, NOS3, HDAC8, PIM1, CPB1, GNAQ, TGM2, BLVRB, HMOX1, IL6, NR1I2, TGFBR1, F7, MMP13, MMP2, NQO1, MAOB, HRAS, AMY1C, B3GAT1, GSTZ1, BHMT, EPHX1, TTR, GSTO1, UMPS, HCK, AGXT, FN1, AKT1, FABP3, GSTA1, DCPS, TAP1, RAP2A, MET, BMP2, ENG, CLEC4M, CALCA, TNNC1, STOX1, HSP90AA1, GSTA3, ECE1, ANGPT1, ADRB2, LGALS3, LPL, PAK6, SPR, CYP19A1, ESR1, ISG20, CFD, EDN1, DDX6, DCK, WAS, INS, RAB11A, GSS, ESRRA, DCXR, HSP90AB1, WARS1, RAC1, ADH1B, MAPK14, TPI1, CTSS, ME2, PGR, LNPEP, MTAP, FKBP3, ENPP2, AR, SRM, HEXB, ADD1, CRHBP, BIRC7, CA12, CP, SETD7, ZAP70, PDE4D, LYZ, BACE1, TREM1, HLA-G, GCM1, NPPB, VEGFA, MAPKAPK2, RXRA

Column: 41598_2017_17139_MOESM10_ESM.xlsx-Sheet1-Table_S10_PIH_targets
Caption: “Pregnancy Transient Hypertension” and got 131 genes totally. The details are described in Table **S10**  Table S10
Genes (128): CYP19A1, NAMPT, LNPEP, CHRNA7, C4A, LEP, NUDT6, LPL, LIPE, HIF1A, GSR, ECE1, FN1, HADHA, TGFB3, FABP4, CALCRL, IGFBP1, PTGIR, AGT, CRH, PTGIS, CFB, MMP2, EDN1, ITGAM, PIGF, PAPPA, F5, PTGS2, MMP1, NPPA, SERPINE1, VEGFA, GNE, CRHBP, ADD1, SERPINC1, ITGA2, KLK1, RETN, TNF, COMT, SELP, THBD, ICAM1, IFNG, CP, ADRB2, GALNT15, ENG, C19orf33, F2, ERVFRD-1, PPARG, SOD1, APLN, TIMP2, PGF, TAC3, APOH, INS, ALB, NOSTRIN, ADA, CAT, PDGFA, TIMP1, AGTR1, ACKR5, MTHFR, THPO, ERVH48-1, IL6, CGA, FLT1, APOE, ANGPT2, KNG1, EPHX1, LIPC, LGALS13, GNAQ, CGB5, RAMP2, ADIPOQ, TEK, CALCA, VCAM1, ACE, IL3, TBXAS1, GCM1, ESR1, LEPR, ANGPT1, PPP1R3A, ENPP2, NOS3, CETP, MMP9, OXT, CPB2, SERPINB2, ANGPTL6, REN, RBP4, CGB7, STOX1, G6PD, PTH, VWF, CYP11B2, SERPING1, GRK2, CMA1, HGF, NR3C2, HMOX2, NPPB, ADM, KDR, APOC3, DBH, PLAC1, HLA-G, HSD11B2, CORIN
